Paper: PMC13648987
Gene lists read by software from the paper's tables and supplementary files (Rummagene). Names were converted to human gene symbols, whatever the organism studied; row order is not kept.

Column: pone.0351912.s003.xlsx-genes-gene_name
Genes (148): PTPN3 ZNF662 SLC44A4 TMEM45A IFT46 GOLGA7B GRIK1 LRRC7 TLL2 ADAMTS1 PUM3 CYP8B1 ABI3BP ZRANB2 PTPRQ LRRC40 EOMES USP2 C1QTNF5 CTTN SPATA6L MMS19 PRDM16 TTC36 LPP ATF6B NELFE BCL9L CYP21A2 KCNK10 ZBTB12 SHANK2 LCOR SFRP5 DRC12 HLA-DQB2 FOXR1 CENATAC ACKR2 SKIC2 CXCR5 ANKRD13C RASSF4 PRRT1 TBX5 ABCG4 CRTAC1 LTN1 VLDLR DICER1 PLPP6 OPALIN ANKRD2 RLN2 REEP3 SYT1 CD274 AVPI1 PHLDB1 DPAGT1 HYOU1 FSTL4 DXO GASK1A TFG TMEM25 RFX3 TRAK1 DDX6 PPFIA1 GLIS3 CLDN8 ADGRG7 SLC38A4 KLHL32 KCNV2 C2 ACTRT2 SOX17 NEUROG3 HOGA1 TREH MFRP CLDN17 EHMT2 TM9SF3 JAK2 ARCN1 EIF3H HHATL PDCD1LG2 NFKBIZ INSL6 BCL11B NECTIN1 TMEM72 ZPLD1 SVEP1 PALM2AKAP2 CDC37L1 JMJD1C DEPP1 MCAM NRBF2 PTPN21 RPS25 HEMK2 PIK3AP1 MORN4 FAM241B ZNF618 NEK10 ZNF22 SLC1A1 SLC37A4 NEGR1 THY1 FKBPL ANO1 TRAPPC4 CTH NHERF4 TNXB FUT9 ZFYVE27 DNTT ADAMTS5 SPATA7 NLRX1 C2CD2L PI4K2A SRSF11 HSPA4 RIC1 SLC4A7 UPK2 ATP10B COL13A1 ERMP1 H2AX PLGRKT BTNL2 KMT2A TRPS1 HINFP HMBS CBL VPS11
